Paper: PMC13705218
Source: Rummagene, which extracts columns of genes from supplementary tables. Genes are given as human symbols even where the study used another organism, and not in the table's order.

Column: v1.xml-Table_1-Gene
Genes (5): CIT, COL1A2, PIWIL1, SLC37A1, TNFRSF6B
